Gene lists read by software from the paper's tables and supplementary files (Rummagene). Names were converted to human gene symbols, whatever the organism studied; row order is not kept.

Genes (37): PGAM2, ACTA1, ANKRD1, TNNT3, CNN1, HAND2, NMRK2, MYL2, GSTA2, MYOT, MYH11, MYH2, PCP4, MYBPC1, TNNI2, MYL11, KRT36, CKM, MYBPC2, TNNC1, MYL1, TNNC2, CASQ1, ACTG2, TPM2, MB, ATP2A1, MYL9, MMP3, ACTN3, MYH7, MYL3, DES, SPINK9, MYH1, FABP7, ENO3
Column: 41598_2023_Article_43097.nxml--Gene_symbol
Caption: genes with a |log2(FC)|> 2 for Charolais and Angus breeds are shown on Table **1**  Differentially expressed genes or top 20 genes based on absolute log2(fold-change) values between the rumen tissue samples of high- and low-RFI groups for Angus, Charolais and Kinsella breedsTNNC2MYH1CKMMYLPFMYL2–MYH2TNNI2MYL1TNNT3TNNC1PGAM2MYH7ACTN3ATP2A1ACTA1NMRK2MYBPC2ENO3MBCASQ1SPINK9MYBPC1ANKRD1MYL3MYOTMMP3DESACTG2PCP4FABP7GSTA2CNN1KRT36MYH11TPM2HAND2MYL9

Paper: PMC10533831
